Gene lists read by software from the paper's tables and supplementary files (Rummagene). Names were converted to human gene symbols, whatever the organism studied; row order is not kept.

Genes (100): FAM110C CHRNB1 KCNQ3 STK3 TFCP2 RIMS2 MYT1 RGS19 STMN4 NSFL1C MROH7 STMN2 KCNQ2 RGS18 RGS16 E2F3 SLC30A4 SLC30A8 DLGAP1 TFCP2L1 SLC30A3 RSPO2 E2F6 CHRND CROCC2 DLGAP5 RGS2 GRHL2 ID2 CHRNE RIMS1 TCEA1 NKAIN4 SLC30A1 FAM110A CHRNA2 CHRNA1 FAM110B XKR5 E2F5 MROH5 NCOA3 UBP1 CEP250 NKAIN3 YTHDF3 YTHDF1 KCNQ1 ST18 KCNQ5 SNTG1 SLC30A10 MROH6 ID4 RGS5 E2F1 CHRNG TCEA2 STK4 RGS17 ODC1 STK26 GOPC SNX31 RGS8 UBXN2B AZIN1 STK24 XKR7 SNTB1 CHRNB4 ID1 NCOA2 CHRNA3 SNTA1 NKAIN2 RGS1 TCEANC E2F4 RGS4 RSPO3 CHRNA6 STMN3 GRHL1 DLGAP2 RIMS4 XKR6 DLGAP4 CHRNB3 SNX17 SNTB2 CHRNA5 RGS21 CHRNA4 MROH8 XKR4 RGS3 XKR9 RGS20 RSPO4
Column: 12862_2019_Article_1441.nxml--Gene_family
Caption: of the paralogy regions in human genome that comprises of segments from human chromosomes **1**  List of human gene families used in the phylogenetic analysisAntizyme InhibitorODC1AZIN1Cholinergic Receptors Nicotinic subunitsCHRNGCHRNDCHRNA1CHRNA2CHRNA6CHRNB3CHRNA4CHRNA3CHRNB4CHRNB1CHRNECHRNA5Ciliary Rootlet Coiled-Coil ProteinCROCC2CEP250Discs, large (Drosophila) Homolog-associated ProteinDLGAP1DLGAP5DLGAP2DLGAP4E2F Transcription FactorE2F6E2F5E2F1E2F3E2F4Family with Sequence Similarity 110FAM110CFAM110BFAM110AGrainyhead like Transcription factorTFCP2L1GRHL1GRHL2TFCP2UBP1Inhibitor of DNA Binding proteinID2ID1ID4Maestro Heat-like Repeat-containing Protein FamilyMROH7MROH6MROH5MROH8Myelin Transcription FactorST18MYT1Nuclear Receptor CoactivatorNCOA2NCOA3Na+/K+ Transporting ATPase Interacting ProteinNKAIN3NKAIN4NKAIN2Potassium Voltage-Gated Channel subfamily QKCNQ3KCNQ2KCNQ5KCNQ1Regulator of G-protein SignallingRGS8RGS1RGS18RGS16RGS21RGS4RGS2RGS20RGS19RGS17RGS3RGS5Regulating Synaptic Membrane Exocytosis ProteinRIMS2RIMS4RIMS1R-Spondin HomologRSPO2RSPO4RSPO3Solute Carrier FamilySLC30A10SLC30A1SLC30A3SLC30A8SLC30A4Syntrophin, GammaSNTG1SNTB1SNTA1SNTB2GOPCSorting Nexin FamilySNX17SNX31StathminSTMN2STMN4STMN3Serine/Threonine-Protein KinaseSTK3STK4STK24STK26Transcription Elongation factor A (SII) ProteinTCEA1TCEA2TCEANCUBX Domain-Containing ProteinUBXN2BNSFL1CX Kell Blood Group Precursor-related FamilyXKR9XKR6XKR4XKR5XKR7YTH Domain-Containing Family ProteinYTHDF3YTHDF1

Paper: PMC6585022
